Paper: PMC8409427
Source: Rummagene, which extracts columns of genes from supplementary tables. Genes are given as human symbols even where the study used another organism, and not in the table's order.

Column: CAS-112-3569.nxml--Gene_symbol
Caption: in cold and hot tumors were chosen for GO and KEGG analyses. The top **1**  Top 10 upregulated genes in cold tumorsCLDN3MAGEA6TM4SF4MAGEA3WFDC2BMP7SPINK4CEACAM6KLK6KRT17
Genes (10): BMP7 KLK6 MAGEA6 CLDN3 KRT17 CEACAM6 SPINK4 MAGEA3 TM4SF4 WFDC2
